Paper: PMC6856736
Gene lists read by software from the paper's tables and supplementary files (Rummagene). Names were converted to human gene symbols, whatever the organism studied; row order is not kept.

Column: jcav10p6457.nxml--Gene
Caption: in at least three studies between HBV-positive adjacent tissues and HBV-negative adjacent tissues (Table **2**)  Characteristics of eight genes methylation between HBV-positive adjacent tissues and HBV-negative adjacent tissues in HCCp16GSTP1RASSF1AAPCRUNX3SOCS1CDH1SFRP1
Genes (7): APC RASSF1 GSTP1 RUNX3 SOCS1 CDH1 SFRP1
